Paper: PMC12665038
Source: Rummagene, which extracts columns of genes from supplementary tables. Genes are given as human symbols even where the study used another organism, and not in the table's order.

Column: supplementary_tables_bbaf634.pdf-4-Gene
Genes (6): IL7R, IRF3, JAK2, JAK3, PTPN2, SOCS1
